Paper: PMC7424379
Gene lists read by software from the paper's tables and supplementary files (Rummagene). Names were converted to human gene symbols, whatever the organism studied; row order is not kept.

Column: 9873739.f1.docx-1-Common_name
Caption: Supplementary Table 1: compounds in SMP. Supplementary Table 2: target-related active compounds. Supplementary Table 3: the topological parameters of the herb-compound-target network. Supplementary Table 4: GA-related targets. Supplementary Table 5: the topological parameters of the compound-target network. Supplementary Table 6: the topological parameters of the protein-protein network. Supplementary Table 7: the results of GOBP enrichment analysis. Supplementary Table 8: the results of KEGG pathway enrichment analysis. Supplementary Table 9: the topological parameters of the target-pathway network. Supplementary Table S10: the result of molecular docking  Click here for additional data file
Genes (326): SRD5A1, ADRA2B, RORA, CXCL11, SLC18A2, ERBB3, CYP19A1, CXCL8, TGFB1, CXCL2, KDR, ESR1, IGF1R, CLDN4, PPP3CA, IL1A, GSTM1, NCOA2, CA13, ADRA1D, SLC2A4, E2F1, SIGMAR1, SULT1E1, MMP9, HTR3A, UBA2, MAPK8IP1, CA9, CCL2, AR, VDR, HDAC2, OPRM1, DRD3, HSPA5, NOS2, MMP13, EGF, AKR1C2, PTPRS, CDK5R1, PRKCD, THBD, TNF, TMPRSS2, HTR2A, IFNG, F3, COL3A1, CTRB1, TOP2B, ADRB2, JUN, AVPR2, ELK1, CYP3A4, MET, DRD1, SELE, CHRM1, NQO1, SAE1, PPARG, ALOX15, ALOX12, HERC5, PSMD3, TOP2A, CHRM2, MMP3, FOSL2, SYK, BCHE, KRT12, RUNX1T1, PON1, NR3C1, RELA, GSTM2, MAP2, CA3, HSD17B1, CALM1, CYP51A1, HTR1A, IL4, RUNX2, PPARA, NOS3, MAOA, DPP4, MMP1, SERPINE1, PDE10A, ACACA, MAPT, HAS2, CHRM4, GABRA6, MCL1, AHSA1, ANXA1, NR1I2, NPC1L1, CBR1, OPRK1, HTR2B, NUAK1, CHEK1, RAF1, GSTP1, CRP, PTEN, CCND1, VCAM1, PTPN1, ADORA2A, ADRA1B, PKN1, GABRB3, HSD11B2, AKR1A1, TEP1, AKR1C4, BACE1, MAOB, PDE3A, PLAT, IRF1, PTK2, DIO1, NEK6, NFKB1, CDKN2A, CTSD, CA4, PCOLCE, F7, ODC1, NFATC1, GRK6, F2, GPR35, CLEC4E, DAPK1, MAPK8, IL6, KRT2, DRD4, ESRRA, RORC, ADRB1, CA7, AURKB, CAV1, SCN1A, ERBB2, NCF1, RXRB, HMGCR, CXCR1, MGAM, HSF1, BCL2L1, ABCC1, IL10, CYP1B1, FLT3, EIF6, CD40LG, IGFBP3, SRC, PTGS1, DRD5, HSD17B2, EGLN1, BIRC5, CA2, CA5A, SLC6A3, NR1I3, HSD3B1, CDK1, HTR2C, CHRNA7, CHEK2, APEX1, SLC6A4, SULT2B1, ICAM1, ADRA2A, CYP2D6, GRIA2, IKBKB, EGFR, E2F2, MPG, TP53, NOX4, MAPK14, SULT2A1, ORM1, BCL2, NCOA1, AHR, GABRA2, INSR, SHBG, ALOX5, MAPK1, PRKCA, CA14, GJA1, CHUK, AKR1B1, AXL, MMP2, KDM4E, ADH1C, PARP1, CYP1A1, NFKBIA, GSK3B, ESRRB, NKX3-1, DRD2, F10, MYC, GLO1, COL1A1, FOS, RB1, PIK3R1, FN1, CACNA1S, HMOX1, HSPB1, PPARD, ABCG2, RASSF1, PGR, FABP5, PRSS1, CXCL10, CYP3A5, KCNMA1, DUOX2, FOSL1, PRKACA, CASP9, TYR, PYGL, NOX5, STAT1, HK2, HIF1AN, SLC6A2, GABRA1, HTR7, RXRA, CHRNA2, CAMK2B, PIK3CD, CYP2B6, CYP1A2, ADRA1A, IL1B, IGF2, ARG1, PTGER3, ADORA1, CDK6, NPEPPS, SPP1, ALK, PLA2G1B, NR3C2, CSNK2A1, VEGFA, CDK2, AKR1C1, ABCB1, CA6, CCNB1, MPO, DCAF1, RASA1, CA1, ADRA2C, PLAU, CYCS, SLPI, POR, PIK3CG, AKT1, CASP3, SLC22A12, KCNH2, PTGS2, ESR2, BAX, CA12, PIM1, NFE2L2, CDKN1A, BAD, ACHE, CHRM3, CYP17A1, MYLK, CASP8, APOD, SOD1, HSD11B1, LPL, PLK1, AKR1C3, NEK2, ACP3, CHRM5, NFKB2, XDH, NR1H3, IL2, OPRD1

Column: 9873739.f1.docx-2-name
Genes (163): AKR1C3, DRD1, HSF1, KDM4E, NR3C2, CHRM5, AKR1B1, HTR2A, IKBKB, INSR, IGFBP3, PARP1, PGR, PKN1, PDE10A, APEX1, ALOX15, DRD5, ADORA2A, PLK1, ALOX5, KRT2, HSD11B2, IL1A, ACACA, CYP1B1, ADRA2C, CHRM1, HTR7, APOD, OPRK1, HSD17B2, CYP17A1, OPRD1, CLEC4E, CRP, CYP51A1, TMPRSS2, IL4, ADRA1A, CXCR1, KCNH2, PTEN, HMGCR, VDR, CYP1A2, IL6, IL2, AKT1, PYGL, HMOX1, KRT12, ICAM1, CHRM2, ODC1, PRKCA, CTSD, PCOLCE, CHUK, ADRA2A, PTGS2, AURKB, ADRB1, COL1A1, IRF1, PPARG, PPARD, CYP3A5, PTPRS, ARG1, CYP1A1, HSD11B1, ANXA1, DRD4, PIM1, PPP3CA, ABCG2, PRKCD, HTR2C, CYCS, CHRNA7, ALK, PRKACA, ADRB2, LPL, HSPA5, CHRNA2, HSD17B1, ABCC1, CYP2D6, XDH, PON1, HTR2B, CXCL10, DPP4, OPRM1, CLDN4, PTPN1, ACHE, HK2, DRD2, CYP19A1, PIK3CG, AKR1C4, IL10, CYP2B6, KCNMA1, ADORA1, ORM1, CTRB1, CHRM3, CHRM4, PRSS1, ACP3, PLAU, IL1B, ADRA1D, KDR, ADH1C, PTK2, PSMD3, POR, ALOX12, CYP3A4, AHR, RAF1, ADRA1B, CXCL2, DCAF1, PIK3CD, HSPB1, AKR1A1, JUN, PLAT, ADRA2B, HIF1AN, AVPR2, AR, NUAK1, PLA2G1B, PPARA, PTGS1, PTGER3, HSD3B1, ABCB1, AHSA1, DAPK1, PIK3R1, IGF1R, DIO1, CXCL11, PDE3A, AKR1C1, HTR1A, VEGFA, CSNK2A1, CXCL8, HTR3A, COL3A1, DRD3, AKR1C2, IGF2, IFNG

Column: 9873739.f1.docx-2-name_1
Genes (163): ESR2, RASSF1, GSTP1, NFE2L2, SPP1, MMP9, CA4, CA3, SERPINE1, BCL2, GSK3B, CA2, SELE, CASP9, CDK6, NCOA1, GRK6, GJA1, RORA, CBR1, F10, E2F1, CA13, NFKB2, MMP1, SULT1E1, GABRA1, ELK1, BCL2L1, TGFB1, NCOA2, SULT2A1, RUNX2, CA7, BIRC5, CA5A, MAP2, MAPK8IP1, NFATC1, NPC1L1, ERBB3, BACE1, HDAC2, SLC18A2, EGLN1, ESRRB, MAPT, TYR, F7, MMP3, MCL1, RELA, GABRB3, CDK1, EGF, RB1, NR1I3, NOS3, FOSL2, NQO1, SRC, CDKN2A, GSTM2, CCND1, MPG, CA12, RUNX1T1, NR1I2, SLC2A4, MYLK, UBA2, MGAM, F3, CHEK2, MAPK8, SLPI, NKX3-1, BAD, VCAM1, GLO1, SHBG, TNF, ERBB2, CALM1, TP53, MET, GABRA2, GRIA2, TOP2A, FABP5, TOP2B, NOX4, F2, SLC6A3, EGFR, CD40LG, CAMK2B, CDK2, MAPK1, NFKBIA, NOX5, SLC22A12, MPO, CA9, STAT1, RXRA, SRD5A1, FLT3, MAOA, CDK5R1, SYK, GSTM1, ESR1, SULT2B1, RXRB, HERC5, NCF1, THBD, CHEK1, CASP3, MMP2, CACNA1S, CDKN1A, TEP1, CA14, GPR35, NR3C1, FN1, SIGMAR1, EIF6, MAPK14, BAX, CAV1, MYC, SOD1, NPEPPS, NOS2, SLC6A4, HAS2, CA6, RORC, CCL2, MMP13, NEK6, DUOX2, CA1, E2F2, GABRA6, MAOB, SAE1, SLC6A2, NFKB1, NR1H3, CASP8, CCNB1, SCN1A, NEK2, ESRRA, AXL, RASA1, FOSL1, FOS, BCHE

Column: 9873739.f1.docx-3-Gene
Genes (135): MMP3, MAPK1, PTGS2, HPRT1, RAPGEF4, MYD88, XDH, BCKDHA, CSF1, ADA, PLAU, NOS2, ADSL, SLC17A3, GALK1, WDR1, SLC22A9, CST3, LPL, HMOX1, IL17A, SLC10A2, TLR2, CTSB, IL16, NGF, CR1, ATN1, IL1B, CLEC12A, MC5R, CARMIL1, MEFV, IL18, ABCG2, MYO9A, S100A8, ADAMTS3, MC3R, SLC2A6, CRP, IL1RN, POMC, HTR3A, SLC37A4, PHKA2, MMP2, APOA1, NLRP3, TNF, BMP2, PLA2G4A, SEC61A1, PFKM, APRT, SLC17A1, SERPINE1, TLR5, MUC1, CCL20, RELA, ALDH2, PPAT, ARHGAP26, NOD2, DLL1, CHKB, CXCL2, TNFSF11, IRAK4, ALPK1, VDR, IL1RAPL2, MMP9, METTL6, CSF2, SLC16A9, INS, PIK3CG, HNF1B, TIMP1, DARS2, SLC22A12, CD14, LPA, SLC22A11, RAPGEF3, APOE, CXCL8, PPARGC1B, SLC22A6, APOA2, SLC2A9, HP, TEC, MC1R, NPHP1, TLR4, SLC17A5, TGFB1, IL6R, G6PC1, NFKB1, MAPK14, CCL2, CARD8, TREM1, P2RX7, PLAA, GAD1, AMPD3, UMOD, F2, SRC, EPHA2, APOC2, ADAMTS4, AGK, PPARG, CASP1, SYK, G6PC3, INPP5D, S100A9, APP, PRPS1, REN, MYH9, PNP, HLA-B, PTGS1, KLRG1, TERT, NFE2L2, IL6

Column: 9873739.f1.docx-4-name
Genes (33): CCL2, XDH, NFE2L2, ABCG2, VDR, SRC, TNF, PIK3CG, PTGS2, PPARG, TGFB1, MMP3, MAPK14, F2, MAPK1, SYK, RELA, IL6, CRP, CXCL2, SLC22A12, IL1B, CXCL8, MMP2, LPL, MMP9, SERPINE1, HTR3A, PTGS1, PLAU, NOS2, HMOX1, NFKB1

Column: 9873739.f1.docx-5-name
Genes (32): RELA, PTGS2, PIK3CG, SLC22A12, SERPINE1, XDH, TNF, NFKB1, MAPK14, MAPK1, LPL, NFE2L2, PLAU, HMOX1, IL6, CRP, MMP2, SRC, CXCL2, VDR, PTGS1, F2, PPARG, NOS2, ABCG2, SYK, CCL2, MMP3, CXCL8, MMP9, IL1B, TGFB1
